Paper: PMC8694554
Source: Rummagene, which extracts columns of genes from supplementary tables. Genes are given as human symbols even where the study used another organism, and not in the table's order.

Column: main.nxml--Case
Caption: this study, although a series of variants were reviewed and determined to be VUS (**Table 3**)  Additional genetic findings in individuals with AHDC1 de novo missense mutations1FAT3SERPINA13ANK3APC2C5orf42SONTTC19TPM3, C1orf189, C1orf43, UBAP2L, HAX1, MIR190B6DNAH147NPHP1ATP11, CXorf661, MIR5058aHUWE1NEB
Genes (11): TTC19, SON, NPHP1, CPLANE1, NEB, FAT3, ANK3, DNAH14, SERPINA1, APC2, HUWE1
